Source: Rummagene, which extracts columns of genes from supplementary tables. Genes are given as human symbols even where the study used another organism, and not in the table's order.

Genes (5): GFAP, EGFR, GAPDH, FGF2, FGFR3
Column: v1.xml-Table_1-Gene

Paper: PMC6054825
